Paper: PMC5108334
Gene lists read by software from the paper's tables and supplementary files (Rummagene). Names were converted to human gene symbols, whatever the organism studied; row order is not kept.

Column: cddis2016180a.nxml--Gene_symbol
Caption: (GEO accession number: GSE64662; http://www.ncbi.nlm.nih.gov/geo/query/acc.cgi?acc=GSE64662). A representative set of the genes is shown in **Table 1**  Differential gene expression analysis of HCT-116 tumors following 14 days of treatment with C1A at 40 mg/kg/day compared with vehicle-treated tumors (n=3 per group)NTHL1ALCAMZNF655URB2NR3C1FLYWCH1CSGALNACT1PPT2ALDH1B1ALDH8A1RPS27AC6orf57SAMD5MYBBP1AKLK3GFOD1SMUG1SAPS2SEMA3CTMCC3B4GALT2CPEB1AKR1C3ITGB8LOC441155/ZC3H11 ABDH1SLC43A3RUNX1EIF4A1FOXD4/FOXD4L1SERPINF1SCAMP5PAK6
Genes (31): B4GALT2 RUNX1 ALDH8A1 SDHAF4 ZNF655 MYBBP1A SMUG1 GFOD1 SEMA3C BDH1 RPS27A KLK3 SLC43A3 ITGB8 URB2 CSGALNACT1 NTHL1 EIF4A1 PPP6R2 TMCC3 SCAMP5 FLYWCH1 CPEB1 PAK6 AKR1C3 ALCAM SAMD5 PPT2 NR3C1 SERPINF1 ALDH1B1
